Gene lists read by software from the paper's tables and supplementary files (Rummagene). Names were converted to human gene symbols, whatever the organism studied; row order is not kept.

Genes (225): AACS ACER2 ADA ADAM23 ADAMTS5 ADGRL3 ADK AEBP2 AGBL4 ALG14 AMN1 ANAPC10 ANKRD6 ANOS1 ANTXR2 ARB2A ARMC1 ATP11B BARD1 BBOX1 BNC2 BORCS5 BRINP3 BRIP1 BRSK2 C9orf85 CACNA1G CACNG1 CADM1 CAMKMT CCDC91 CDC7 CDH2 CDKL2 CDKL5 CEP112 CEP128 CLSTN2 CNGA3 CNIH3 COL3A1 CSRNP3 CYP2R1 CYYR1 DACH2 DLGAP2 DLGAP4 DNAJC11 DOK6 DOLPP1 DTWD2 EBF2 EDNRA EEFSEC EFCC1 EMC2 ERICH1 FABP6 FAM184A FAM184B FBXL2 FBXW7 FRRS1 G6PC2 GABRB2 GAS2 GLMN GNAL GPATCH2 GPC1 GPC5 GRID1 GRIP2 HDAC9 HECW1 HHAT HLX HOXA4 HPCAL1 ICA1 IFNGR1 IFT38 IFT56 IL1RAPL1 INHBA IQCB1 ITFG1 ITGB8 JAZF1 JMJD1C KALRN KATNIP KCNK13 KCNN2 KCNQ2 KDM2B KHDRBS2 KIF14 KIRREL3 KLHL34 LCMT2 LGR5 LMBR1 LPAR4 LPCAT3 MAOA MAPK11 MCPH1 MED4 MIB2 MICU3 MMS22L MRPS5 MSH2 MSRA MYLK3 NAF1 NCAM1 NCKIPSD NIPA1 NKD1 NOVA1 NPAS3 NPNT NRG1 NTF3 NVL OBI1 OLFM3 ORC5 OSTM1 PARD3 PARD6G PARVB PCDH15 PCDH7 PCDHGA4 PCNX2 PDE3A PDGFC PDZRN4 PIBF1 PIGH PIP4P2 PIP5K1B PLEKHA3 PNPLA4 POC1B PPHLN1 PPIH PPP2CB PRDM5 PRPF3 PRPS2 PRRX1 PSMG4 PTPRJ RAB32 RAD51B RAPGEF2 RARB RIN3 RMDN3 RNF180 RORA RTKN2 RTN4IP1 RTTN SAP30BP SCD5 SCML2 SELENOF SERINC5 SH2D4B SH3GL3 SIM2 SKA3 SLC24A3 SLC25A21 SLC8A3 SLC9A9 SLX4IP SMYD3 SPATS2L SPC25 SRFBP1 STXBP6 SVEP1 TAFA5 TBC1D7 TBCA TDRD3 TDRP TEDC1 TEF TES TEX2 THADA THSD4 TMEM175 TMEM267 TMTC1 TNFRSF19 TRIM9 TRIO TRIP13 TTC29 TTC8 TUFT1 TUSC3 UBE2L3 UBE3D UNC13C UROC1 USP34 VPS13C VRK1 WDPCP WDR3 XPO6 XRCC4 ZDHHC17 ZIC4 ZNF385D ZNF618
Column: Table_5.XLSX-profile4_lncRNAs-Unnamed_10
Caption: had a downregulated pattern and contained 1,383 lncRNAs and 1,851 mRNAs (Figure 2A and **Supplementary Table 5**)  The transcripts in profile 4. (XLSX)  Click here for additional data file

Genes (1376): A2ML1 AAGAB AARS2 AATF ABCA2 ABCE1 ABI2 ABL1 ABRAXAS1 ACAT2 ACER2 ACTB ACTL6A ACVR2A ACVR2B ADAM10 ADAM12 ADAM19 ADAMTS17 ADAMTS3 ADAMTS5 ADCK2 ADCY2 ADCY8 ADD1 ADGRA1 ADGRA2 ADGRD1 ADK ADORA1 ADPGK AFTPH AGBL5 AGPAT3 AHCY AHCYL1 AK2 AKR1D1 AKT1 ALAD ALDH1A2 ALDH1L2 ALG5 ALG8 ANAPC5 ANGPTL1 ANGPTL2 ANGPTL4 ANK2 ANKRA2 ANO3 ANOS1 ANP32E ANTXR1 ANTXR2 ANXA7 AP1AR AP2A2 AP3B1 AP3S1 APMAP APP APPL2 ARB2A ARCN1 ARF5 ARFIP1 ARHGAP26 ARHGAP28 ARHGAP31 ARHGAP42 ARHGEF10 ARHGEF16 ARHGEF26 ARHGEF39 ARL15 ARL3 ARL6 ASPM ASTN2 ASXL3 ATAD5 ATG10 ATG3 ATL1 ATP2A2 ATP5F1C ATP8B2 ATP9A ATXN7L1 B3GLCT B4GALNT4 B4GALT2 B4GALT6 BACH1 BAG1 BAMBI BAP1 BARD1 BBOX1 BBS4 BCHE BCL9 BCLAF1 BCLAF3 BCR BEAN1 BEND5 BGLAP BICC1 BICD1 BMP2K BMP3 BMP5 BMPER BMS1 BNIP3L BOD1L1 BRCA1 BRCA2 BRIX1 BRMS1L BSG BTBD6 BTF3L4 BUB1 BUB1B C12orf75 C18orf32 C1QTNF4 C1orf198 C4orf33 C6orf120 CAAP1 CACNA2D2 CACNG4 CACNG5 CADM1 CAMK2A CAMKMT CAMSAP2 CAPZB CARS1 CASD1 CASK CBFA2T3 CBLN2 CBX1 CCDC171 CCDC50 CCDC80 CCDC88A CCNA2 CCNB2 CCNC CCND1 CCND2 CCNF CCNT2 CCT4 CD109 CD99 CDC123 CDC23 CDC42BPB CDC7 CDCA3 CDCA7 CDCA7L CDH11 CDH15 CDH5 CDIN1 CDK1 CDK2 CDK2AP1 CDK5RAP2 CDK5RAP3 CDKN3 CDON CDPF1 CDR2 CELF2 CELSR3 CENPA CENPM CENPN CENPT CEP112 CEP128 CEP131 CEP19 CEP250 CEP290 CEP350 CEP70 CEP83 CEP89 CEP95 CERS5 CFAP20 CFAP36 CFL2 CGN CHAF1A CHCHD6 CHEK1 CHN1 CHORDC1 CHRAC1 CHRDL1 CHRNA1 CHRNA4 CHST1 CHST10 CHSY1 CIAO2B CINP CIRBP CIT CIZ1 CKAP2 CKAP4 CLEC19A CLIC4 CLINT1 CLMP CLSPN CLSTN1 CLSTN3 CLTA CMTM3 CNBP CNIH3 CNMD CNN3 CNNM2 CNOT2 CNOT6 CNTN1 CNTNAP1 CNTRL COBL COL14A1 COL20A1 COL23A1 COL5A1 COLEC12 COLGALT2 COMMD1 COMMD10 COMMD2 COMMD7 COPB2 COPE CORO2B COX6A1 CPA6 CPAP CPE CPNE2 CPNE9 CPQ CPSF6 CPTP CPZ CRABP2 CREB3L1 CRISPLD1 CRLF3 CRTAP CSMD2 CSNK1D CSRNP3 CSRP2 CSTF3 CTH CTNNA1 CTNNB1 CTTN CUL2 CUL4B CWC22 CWC27 CWF19L2 CYBRD1 CYP17A1 CYP20A1 CYRIB CYYR1 DAAM1 DACH1 DACH2 DACT1 DACT2 DAD1 DAPK3 DBN1 DCLK2 DCLRE1A DCLRE1C DCN DCPS DCTN3 DCTN5 DCX DDHD1 DDOST DDX10 DDX4 DDX42 DENND1A DENND6A DEPDC1 DEPDC1B DGKB DHRS11 DHX33 DIPK1C DIS3 DKK3 DLGAP4 DLK1 DLL1 DNAJA2 DNAJB14 DNAJC7 DNER DNM1 DNMT3A DOK6 DONSON DPP10 DPP6 DPY19L3 DPYSL2 DPYSL3 DPYSL4 DRC4 DSCC1 DST DSTN DTD1 DTL DUS4L DVL3 DYNC1I1 DYNC1I2 E2F8 EBF1 EBF2 EBF3 ECI1 ECRG4 EDNRA EEF1A1 EEF2 EFCAB5 EFHC1 EFNA2 EFNA5 EFNB1 EFTUD2 EGFL6 EIF4A3 EIF4H ELAVL1 ELF1 ELF2 ELMO3 ELOVL6 ELP6 EME1 EMILIN2 EML4 EMSY ENPP4 ENPP6 EPHA3 EPHA7 EPHB1 EPHB2 ERBB3 ERCC6L ERH ERI1 ERP44 ESCO1 ESF1 ETAA1 ETNK2 ETV1 ETV5 EVC EVC2 EWSR1 EXOC7 EXOSC3 EXT1 EXT2 EYA1 FAAP100 FAM131B FAM171A1 FAM174B FAM184B FAM199X FAM20A FAM217B FAM3C FAM89A FAM91A1 FANCA FANCL FANCM FAP FARP1 FAXC FBLN1 FDXACB1 FEN1 FGF12 FGF18 FGF2 FGFR1OP2 FGFRL1 FHL1 FHL2 FHL3 FHOD3 FKBP10 FKBP14 FKBP7 FKBP9 FN1 FNBP1L FNDC1 FNDC5 FRS2 FSCN1 FSTL1 FYTTD1 FZD3 G3BP2 G6PC2 GAA GAB1 GABPB2 GALK1 GALK2 GALNT17 GALNT18 GAPVD1 GARNL3 GARRE1 GAS2L3 GATAD1 GCC1 GCSH GFOD2 GFPT1 GFRA1 GFRA4 GGPS1 GGT7 GHRH GINS1 GINS2 GLB1 GLG1 GLIS2 GLRX2 GLT8D2 GMPPB GMPS GNAI1 GNB1 GNG10 GNG5 GNL2 GNMT GOLGA7 GPALPP1 GPATCH2 GPATCH3 GPC1 GPM6B GPR107 GPR137C GPR18 GPR87 GPT2 GPX7 GPX8 GRAMD2B GRID1 GSR GSS GTF3C4 GTF3C6 GTSE1 GUCY1A1 GUSB GXYLT2 GYPC HASPIN HAT1 HAUS1 HAUS8 HDLBP HECW1 HELLS HELZ HEMK1 HENMT1 HERPUD2 HESX1 HEXD HMG20B HMGB1 HMGB2 HMGB3 HMGN2 HNRNPA2B1 HNRNPA3 HNRNPAB HNRNPK HNRNPU HOMER1 HOOK1 HOXA6 HOXB5 HP1BP3 HPCAL1 HPF1 HPS4 HS2ST1 HSBP1 HSD11B1L HSDL2 HSP90AB1 HSPA12A HSPA14 HTATSF1 HTR2C ICA1 ID2 IDH1 IFT172 IFT20 IFT56 IFT57 IFT74 IFT81 IGF1 IGF2BP1 IGF2BP2 IGF2BP3 IGFBP1 IGFBP4 IGSF11 IL22RA1 ILF2 ING3 ING4 INPP5A INTS14 INTS7 INTS8 ISM2 ITGA6 ITGA8 ITM2B ITM2C ITPA IWS1 JADE3 JAG2 JAZF1 KAZALD1 KCNAB1 KCNJ3 KCNJ8 KCNN1 KCNN2 KCNT2 KCTD15 KCTD17 KCTD6 KDELR3 KDM1A KHDRBS1 KHDRBS3 KIAA0753 KIAA1143 KICS2 KIF11 KIF14 KIF15 KIF18B KIF20A KIF25 KIF26A KIF26B KIF2A KIF3B KIF3C KIRREL1 KLF7 KLHL14 KLHL15 KLHL5 KNSTRN KPNA2 KRAS LAMB1 LAMP5 LARP7 LASP1 LATS1 LCMT1 LGR5 LHFPL2 LIMCH1 LMAN1 LMBR1 LMF2 LMNB1 LMNB2 LOXHD1 LPP LRIG1 LRIG3 LRP11 LRP6 LRPAP1 LRR1 LRRC49 LRRC59 LRRC73 LRRC75A LRRC75B LSAMP LSM11 LSM14B LSM3 LSM6 LTBP1 LUM LUZP1 LYAR MACROH2A1 MAD2L2 MAGI1 MAGI3 MAL MAML2 MAML3 MANEA MAP2K5 MAPDA MAPK1 MAPK11 MAPK12 MAPK9 MARCKS MARCKSL1 MARK3 MARVELD2 MASP2 MAST2 MAT1A MATCAP2 MBD3 MBIP MBNL3 MBTPS2 MCAM MCC MCM10 MCM3 MCM5 MCM6 MCUB MCUR1 MDFIC MDGA2 MDK MEAK7 MED1 MED10 MED13L MED24 MED27 MED4 MELK MEOX2 METRN METRNL METTL14 METTL9 MFAP2 MGST3 MINDY3 MKRN2 MKX MMP23B MMP24 MMP27 MMS22L MOB1B MPLKIP MPP3 MPST MRPL13 MRPL15 MRPL57 MRPS23 MRPS25 MRPS7 MRRF MSH2 MTA3 MTFMT MTFR1 MTHFD1 MTM1 MTMR1 MXRA5 MYCT1 MYEF2 MYL2 MYL6 MYMK MYO10 MYO1B MYO1E MYO7A MYO9A MYOZ2 MZT1 NAF1 NALF2 NAP1L1 NCALD NCAPG NCAPH NCBP3 NCKAP1 NCOA1 NCS1 NDC80 NDFIP1 NDUFV2 NECAB1 NECAP2 NEK4 NEK6 NELFA NELL2 NENF NF1 NFIB NFYC NGFR NHP2 NHSL1 NIBAN1 NID2 NINJ1 NIP7 NIPA2 NIPSNAP1 NKAIN4 NKD1 NOAZFP NOC4L NOL10 NOVA1 NPHP1 NPL NPLOC4 NPM1 NR2F1 NR2F2 NRCAM NRXN3 NSL1 NSUN2 NTM NTRK3 NUCB2 NUCKS1 NUCLEOLIN NUDCD1 NUDT21 NUF2 NUP214 NUP43 NUP58 NUP85 NUSAP1 ODC1 ODF2 OGG1 OGN OLFML2A ORC2 OSBPL9 OXLD1 P2RY12 P3H1 P3H4 P4HA1 P4HA3 PAAF1 PACSIN1 PALLD PALMD PANK2 PANX1 PAPSS1 PARD3 PARD6G PARN PARP16 PASK PAX3 PBK PBRM1 PCBD1 PCDH18 PCDHGC3 PCID2 PCSK6 PCYOX1L PDE3A PDE5A PDE6D PDGFC PDGFD PDIA4 PDIA5 PDLIM4 PDXK PDZD11 PECR PEF1 PELI2 PEX10 PEX12 PEX14 PFDN1 PFKP PGM3 PGS1 PHACTR4 PHAX PHC1 PHF2 PHLPP1 PI15 PIAS2 PIF1 PIGH PIGQ PIGS PIGU PIP4P2 PKD2 PKIG PKP2 PLCB4 PLCD1 PLCG1 PLCH1 PLCH2 PLEKHA8 PLEKHO1 PLK1 PLK4 PLOD2 PLPBP PLS3 PMEPA1 PMS2 PMVK PNN POC1B POFUT1 POGLUT1 POGLUT2 POGLUT3 POLA1 POLD3 POLE2 POLE3 POLL POLQ POLR1E POLR1F POLR2C POLR2D POSTN PPA2 PPIC PPIL4 PPIL6 PPM1G PPME1 PPP1CC PPP1R12B PPP1R13B PPP1R14C PPP1R17 PPP1R1C PPP1R7 PPP2CA PPP2CB PPP2R2B PPP2R3B PPP2R5C PPP4R1 PPP4R3A PPWD1 PRDM5 PRELID1 PREP PRICKLE1 PRIM1 PRIMA1 PRKAG2 PRKAR1B PRKCI PRMT8 PRPS2 PRPSAP2 PRR5 PRRC1 PRRX1 PRRX2 PRSS12 PSD2 PSIP1 PSMC6 PSMD10 PSMG2 PSPC1 PTBP1 PTGR2 PTH1R PTK2 PTPDC1 PTPN14 PTPRG PTPRS PTPRU PTS PUF60 PXDNL RAB11B RAB11FIP4 RAB30 RAB31 RAB5B RAB5C RAB6B RABGGTB RABL6 RACGAP1 RACK1 RAD21 RAD51 RAD51AP1 RAD51C RAD52 RAD54L RALBP1 RAMAC RAP1B RAP1GDS1 RASA2 RASGEF1A RASGEF1C RASL11B RBBP4 RBBP7 RBBP8 RBM18 RBM26 RBM33 RBM45 RBM5 RBP5 RBP7 RBPMS2 RCC2 RCN1 RCOR3 RD3L RDH10 REEP3 REPS2 REXO5 RFC3 RFC4 RFC5 RFFL RFTN2 RGL1 RGMB RGS9BP RHAG RHOA RHOBTB1 RHOJ RIC3 RIC8A RIF1 RIPK1 RMDN3 RNASEH2B RND2 RND3 RNF122 RNF126 RNF220 RNF43 ROBO1 ROCK1 RPA1 RPL10A RPL22 RPL22L1 RPL24 RPL27 RPL29 RPL3 RPL38 RPL4 RPL7 RPL8 RPLP2 RPN2 RPRD1B RPS15A RPS17 RPS21 RPS24 RPS26 RPS27 RPS3 RPS4X RPS6 RPS6KA2 RPSA RRM1 RRP15 RSPO3 RTKN2 RTTN RUFY1 RUNX1T1 RUVBL1 RWDD3 RYK SAMTOR SASS6 SAV1 SCAMP1 SCCPDH SCD5 SCFD1 SDAD1 SDCCAG8 SEC11A SEC24B SEC62 SEC63 SEH1L SELENOS SEMA3D SEMA6A SEPTIN11 SEPTIN7 SERBP1 SERINC2 SERP1 SETBP1 SETD1B SF3B6 SFRP1 SFXN5 SGCG SGO1 SH2D4B SH3BGRL SH3GL1 SH3GL3 SH3PXD2A SHISA2 SHQ1 SHROOM2 SKA3 SKI SKIL SLBP SLC12A4 SLC15A2 SLC16A2 SLC16A6 SLC17A5 SLC1A2 SLC20A2 SLC22A15 SLC22A16 SLC25A14 SLC25A20 SLC25A5 SLC29A4 SLC35E3 SLC35F1 SLC38A10 SLC38A6 SLC5A1 SLC66A3 SLC6A2 SLC6A9 SLC9A9 SLIT2 SLX4IP SMARCA1 SMARCA5 SMARCB1 SMARCE1 SMC2 SMC3 SMC5 SMC6 SMG6 SMPD2 SMPD3 SMYD5 SNCAIP SNRPB SNRPD1 SNW1 SNX1 SNX5 SNX7 SOAT1 SORCS2 SOX13 SOX8 SPAG16 SPARC SPARCL1 SPATS2L SPC25 SPDL1 SPG21 SPOCK3 SPON2 SPRED2 SPTLC1 SRFBP1 SRI SRP14 SRSF1 SRSF10 SRSF3 SRSF6 SS18 SSR3 ST13 ST6GALNAC3 ST6GALNAC5 ST8SIA2 STAM STARD3 STAU2 STK16 STK17A STK3 STK32C STK4 STX2 STX7 SUFU SUMF2 SURF4 SURF6 SWAP70 SYT1 SYT11 SYT16 TAB2 TAF15 TAF3 TAF7 TAMM41 TARBP1 TAS1R1 TBC1D12 TBC1D19 TBC1D22A TBCK TBL3 TBX20 TBX3 TCEA2 TCF12 TCF3 TCF7L2 TCP1 TCTN2 TCTN3 TENT4B TERF1 TES TESK1 TEX9 TFAP4 TFB1M TGS1 THBS2 THBS4 THOC7 THRAP3 TICRR TIPE1 TK1 TMA16 TMC3 TMED3 TMEM131 TMEM132C TMEM14A TMEM165 TMEM170B TMEM178B TMEM18 TMEM182 TMEM192 TMEM26 TMEM39B TMEM41B TMEM64 TMEM65 TMOD1 TMOD3 TMPO TNFAIP6 TNFRSF19 TNRC18 TOM1L2 TOMM70 TOP2A TOP2B TOR1AIP1 TOR3A TP53I11 TPM2 TPPP TPX2 TRAF4 TRAFD1 TRAM2 TRDMT1 TRIM13 TRIM24 TRIM36 TRIM55 TRIM9 TRIP13 TRMT2A TRMT6 TRMT61A TRMU TRNT1 TRPM8 TSC22D1 TSLIG2 TSLIG3B TSPAN12 TSPAN5 TSPO2 TTC39C TTC8 TTF2 TTLL12 TTPAL TTYH2 TUB TUBA1A TUBB6 TWSG1 TYMS U2SURP UBA5 UBA7 UBASH3B UBE2E2 UBE3D UBLCP1 UBQLN4 UBXN2B UBXN4 UCHL5 UEVLD UFL1 UHRF1 UNC13B UPB1 URI1 USP1 UTP11 VAC14 VASH1 VASH2 VAT1L VAV2 VCAN VEZF1 VGLL3 VGLL4 VIM VPS9D1 VSIG10 VSTM2B VSTM4 VWA2 VWCE WASF3 WBP4 WDFY1 WDPCP WDR12 WDR33 WDR44 WDR5 WDR59 WEE1 WLS WNK4 WNT4 WNT5A XKR6 XPO7 XRCC4 XRCC5 XRCC6 XYLT1 YAP1 YBX1 YDJC YES1 YKT6 YWHAB YWHAE YWHAQ ZC3HC1 ZCCHC2 ZER1 ZFPM2 ZFYVE21 ZFYVE27 ZFYVE9 ZNF207 ZNF292 ZNF367 ZNF385D ZNF423 ZNF516 ZNF704 ZUP1
Column: Table_5.XLSX-profile4_mRNAs-Unnamed_10
Caption: had a downregulated pattern and contained 1,383 lncRNAs and 1,851 mRNAs (Figure 2A and **Supplementary Table 5**)  The transcripts in profile 4. (XLSX)  Click here for additional data file

Genes (6): DMD HDAC9 MTX2 TAFA5 TMEM117 ZNF385D
Column: Table_4.xlsx-E17VSE12_lncRNA-Unnamed_10
Caption: [q ≤ 0.05, log2 (fold change) ≥ 1 or log2 (fold change) ≤ −1] (**Supplementary Table 4**)  List of identified differentially expressed transcripts from pairwise comparisons. (XLSX)  Click here for additional data file

Genes (5): CCDC91 CD8A GBE1 KCNIP4 MAP3K13
Column: Table_4.xlsx-D1VSE17_lncRNA-Unnamed_10

Genes (15): ANKRD55 ARG2 CAMKMT DGKH GPR146 HDAC9 HGF HS6ST2 MRPS6 NEBL NT5C2 PTPRZ1 SLC4A10 SPAG16 SPIC
Column: Table_4.xlsx-D14VSD1_lncRNA-Unnamed_10

Genes (24): ANK3 ANKRD55 CACNA2D1 CREB5 DACH2 DMD FRY FTO GAS7 KALRN KLF13 NEBL NT5C2 OBSCN PIBF1 PRKACB SLC4A10 SPIC STK32C TMCO4 TRIM36 TXNL1 VEGFD ZBTB44
Column: Table_4.xlsx-D1VSE12_lncRNA-Unnamed_10

Genes (230): AACS ACER2 ACSF2 ADA ADAM23 ADGRL3 ADK AEBP2 ANKRD6 ANTXR2 ARB2A ARG2 ASAP2 ATP11B B4GALT4 BARD1 BNC2 BORCS5 BRIP1 BRSK2 C9orf85 CACNA1E CACNA2D1 CACNG1 CADM1 CAMKMT CAP2 CCDC102B CCDC91 CDH2 CDKL2 CDKL5 CEP112 CEP128 CHST11 CHST8 CLASP2 CLSTN2 CNIH3 COL3A1 CREB3L3 CSMD2 CSRNP3 CYB5A CYP2R1 CYYR1 DGKB DLGAP2 DLGAP4 DNAJC11 DNM1L DOK6 DOLPP1 DTWD2 EBF2 EDNRA EEFSEC EFCC1 ELAVL4 EPHA7 ERC2 ERICH1 FABP6 FAM184A FAM184B FBXW7 FGD3 FNDC3B FOXO3 G6PC2 GADL1 GALC GALNT9 GAS2 GJA1 GLMN GLT1D1 GPATCH2 GPC1 GPC5 GPHN GRID1 GRIP2 HDAC9 HECW1 HHAT HLX HOXA4 HPCAL1 IFNGR1 IFT56 IL1RAPL1 INSC ITFG1 ITGA2 ITGB8 JAZF1 JMJD1C KCNK13 KCNN2 KCNQ2 KDM2B KHDRBS2 KIAA0319 KIAA1328 KIRREL3 KLF13 KLHL34 LCMT2 LGALSL LGR5 LIMD2 LPAR4 LPCAT3 LRP1B LRP8 LRRTM3 MAOA MAP3K13 MAPK11 MAPK12 MCC MCPH1 METRNL MGAT4B MIB2 MICU3 MMS22L MRPS5 MSH2 MTX2 MYLK3 MYO3A MYSM1 NAF1 NCAM1 NIPA1 NKD1 NOVA1 NPAS3 NPNT NTF3 NUP188 NVL OBI1 ORC5 OSTM1 PARD6G PARVB PCDH15 PCDH7 PCDH9 PCDHGA4 PCNX2 PDE3A PDGFC PDZRN4 PICALM PIGH PIP4P2 PIP5K1B PKHD1 PLEKHA3 POC1B PPHLN1 PPIH PPP2CB PRDM5 PRKCB PRPF3 PRPS2 PTPRJ PTRHD1 PXYLP1 RAD51B RAMP1 RAPGEF2 RIMS1 RIN3 RMDN3 RNF180 RTTN SAP30BP SCD5 SCML2 SELENOF SERINC5 SH2D4B SKA3 SLC15A2 SLC25A21 SLC35F2 SLC9A9 SLX4IP SMCHD1 SMYD3 SPATS2L SPC25 SRFBP1 STXBP6 TAFA5 TASP1 TBCA TDRD3 TEDC1 TES TMEM117 TMTC1 TNFRSF19 TRIM9 TRIO TRIP13 TTC29 TTC8 TUBA1A TUFT1 TUSC3 UBE2L3 UBE3D UNC13C UROC1 USP34 VPS13C VRK1 WDPCP WDR3 XPO6 XRCC4 ZBTB44 ZNF385D
Column: Table_4.xlsx-D14VSE12_lncRNA-Unnamed_10

Genes (79): ACER2 ADCK2 ADGRL3 ARB2A ARFGEF2 ATP11B AUTS2 BAIAP2L1 CCDC102B CCDC91 CD8A CDH2 CDKL5 CHSY3 CLASP2 COL3A1 DACH2 DMD DNAJC11 DYNC1I1 FBXL2 FBXW7 FIG4 FNDC3B FOXO3 FRRS1 FSTL1 GBE1 GLMN GPC1 GPHN HDAC9 HGF HOMER1 IFNGR1 IL1RAPL1 JAZF1 JMJD1C KALRN KCNIP4 KCNQ5 KLHL34 LCMT2 MAL MAPK11 MARCHF4 MED4 MRPS5 MTX2 NCAM1 NPAS3 OBI1 ORC5 PACRG PARVB PCDH9 PIBF1 PPP2CB PRDM5 PTPRJ RGS6 RPS6KA2 SELENOF SERINC5 SIM2 SLC25A26 SLC46A3 SPMIP2 SPTB TAFA5 TBC1D7 TDRP THSD4 TMTC1 TTC29 VRK1 XRCC4 YY1 ZIC4
Column: Table_4.xlsx-D14VSE17_lncRNA-Unnamed_10

Genes (200): ACER2 ADAM23 ADAMTS5 ADGRL3 ADK AEBP2 AGBL4 ANKRD6 ANTXR2 ARB2A ASAP2 ATP11B AVL9 B4GALT4 BARD1 BMP3 BNC2 BRIP1 CACNA1G CACNG1 CADM1 CAP2 CCDC102B CCDC91 CDC42BPA CDC7 CDH2 CDKL5 CDPF1 CEP112 CEP128 CHST11 CLSTN2 CNIH3 CNTFR COL3A1 CREB3L3 CSMD2 CSRNP3 CYB5A DGKB DGKH DLGAP2 DLGAP4 DNAJC11 DOK6 EBF2 EDNRA EEFSEC EFCC1 ELAVL4 EMC2 EPHA7 ERC2 ERICH1 ESRRB FABP6 FAM184A FAM184B FBXW7 FNDC3B FOXO3 G6PC2 GADL1 GALC GAS2 GBE1 GJA1 GLT1D1 GNAL GPATCH2 GPC1 GPC5 GRID1 GRIP2 HECW1 HHAT HOXA10 HOXA4 ICA1 IFT38 IFT43 IFT56 IL1RAPL1 INSC IQCB1 ITGA2 JAZF1 KCNK13 KCNN2 KHDRBS2 KIAA0319 KIF14 KIRREL3 KLF11 KLHL34 LCMT2 LGALSL LGR5 LMBR1 LPCAT3 LRRTM3 MAP3K13 MAPK11 MCPH1 METRNL METTL15 MIB2 MICU3 MMS22L MRPS5 MSH2 MTX2 MYLK3 MYO3A NAF1 NCAM1 NIPA1 NKD1 NOVA1 NPAS3 NPNT NRG1 NTF3 NVL OBI1 OSTM1 PARD3 PARD6G PARVB PCDH15 PCDH7 PCDHGA4 PCNX2 PDE3A PDZRN4 PICALM PIGH PIP5K1B PKHD1 PLEKHA3 POC1B PPHLN1 PPIH PRDM5 PRPF3 PRPS2 PTRHD1 RAD51B RAPGEF2 RHPN2 RIMS1 RIN3 RMDN3 RNF180 RTKN2 RTTN SAP30BP SCD5 SELENOF SERINC5 SH2D4B SH3GL3 SKA3 SLC15A2 SLC25A21 SLC35F2 SLX4IP SMYD3 SPATS2L SPC25 STXBP6 TAFA5 TASP1 TBCA TDRD3 TEF TES THADA TMTC1 TNFRSF19 TRIM9 TRIO TRIP13 TTC29 TTC8 TUBA1A TUFT1 TUSC3 UBE2L3 UNC13C UROC1 USP34 VPS13C VRK1 WDPCP WDR3 XRCC4 ZNF385D ZNF618
Column: Table_4.xlsx-D56VSE12_lncRNA-Unnamed_10

Genes (81): ACER2 ACOX3 ADGRL3 ADK ALG14 ARB2A ATP11B B4GALT4 BBOX1 CCDC102B CCDC91 CD8A CDC16 CDKL5 CLSTN2 COL3A1 DACH2 DMD DOK6 DYNC1I1 ERICH1 FAM13A FBXL2 FBXW7 FOXO3 FRRS1 FSTL1 GABRB2 GBE1 GPC1 IFT38 IL1RAPL1 INHBA INSC JAZF1 KALRN KCNIP4 KCNQ5 LCMT2 LMNB2 MAL MAPK11 MARCHF4 MSH2 MTX2 NCAM1 NPAS3 NRG1 OLFM3 PACRG PARVB PDE1C PIBF1 PIP5K1B PRDM5 PRPS2 RAP1GAP2 RARB RGS6 SERINC5 SH2D4B SH3D19 SH3GL3 SLC25A21 SLC49A4 SLC8A3 SPMIP2 SPTB SVEP1 TAFA5 TBC1D7 TDRP TEF THSD4 TMTC1 TTC29 TUSC3 VRK1 WDPCP XRCC4 ZIC4
Column: Table_4.xlsx-D56VSE17_lncRNA-Unnamed_10

Genes (22): ABHD5 ALG14 ANKRD55 APBA2 CDPF1 DACH1 DGKH GPR146 HOXA4 KALRN KLF13 METTL15 MSH2 NCAM1 NEBL NRG1 PDE1C PRRX1 PTPRZ1 RARB SLC4A10 TAFA5
Column: Table_4.xlsx-D56VSD1_lncRNA-Unnamed_10

Genes (242): AACS ACER2 ACSF2 ADA ADAM23 ADAMTS5 ADGRL3 ADK AEBP2 AGBL4 ANAPC10 ANKRD6 ARB2A ARG2 ARMC1 ASAP2 ATP11B B4GALT4 BARD1 BMP3 BNC2 BRINP3 BRIP1 BRSK2 CACNA1E CACNG1 CADM1 CAMKMT CAP2 CCDC102B CCDC91 CDC42BPA CDC7 CDH2 CDKL2 CDKL5 CEP112 CEP128 CHST11 CLASP2 CLSTN2 CNGA3 CNIH3 COL3A1 CREB3L3 CSMD2 CSRNP3 CYB5A CYP2R1 CYYR1 DACH2 DGKB DGKH DLGAP2 DLGAP4 DNAJC11 DNM1L DOK6 DOLPP1 DTWD2 EBF2 EDNRA EEFSEC EFCC1 ELAVL4 EMC2 EPHA7 ERC2 ERICH1 ESRRB FABP6 FAM184A FAM184B FBXW7 FRRS1 G6PC2 GALC GALNT9 GAS2 GLT1D1 GNAL GPATCH2 GPC1 GPC5 GRID1 GRIP2 HDAC9 HECW1 HHAT HOXA10 HOXA4 ICA1 IFT38 IFT56 IL1RAPL1 INSC IQCB1 ITFG1 ITGA2 ITGB8 JAZF1 KATNIP KCNK13 KCNN2 KCNQ2 KDM2B KHDRBS2 KIAA0319 KIF14 KIRREL3 KLF13 KLHL34 LCMT2 LGALSL LGR5 LIMD2 LMBR1 LPAR4 LPCAT3 LRP1B LRP8 MAOA MAPK11 MAPK12 MCPH1 METRNL METTL15 MIB2 MICU3 MMS22L MRPS5 MSH2 MSRA MTX2 MYLK3 MYO3A NAF1 NCAM1 NCKIPSD NIPA1 NKD1 NOVA1 NPAS3 NPNT NRG1 NTF3 NVL OBI1 OLFM3 ORC5 OSTM1 PARD3 PARD6G PARVB PCDH15 PCDH7 PCDHGA4 PCNX2 PDE3A PDGFC PDZRN4 PIBF1 PICALM PIGH PIP5K1B PKHD1 PLEKHA3 PNPLA4 POC1B POT1 PPHLN1 PPIH PRDM5 PRPF3 PRPS2 PTRHD1 PUM1 PXYLP1 RAB32 RAD51B RAMP1 RAPGEF2 RHPN2 RIMS1 RIN3 RMDN3 RNF180 RNF220 RSPO2 RTKN2 RTN4IP1 RTTN SAP30BP SCD5 SCML2 SELENOF SERINC5 SH2D4B SH3GL3 SIM2 SKA3 SLC15A2 SLC24A3 SLC25A21 SLC35F2 SLC9A9 SLX4IP SMCHD1 SMYD3 SPATS2L SPC25 STXBP6 TAFA5 TASP1 TBCA TDRD3 TEDC1 TEF TES THADA THAP5 TNFRSF19 TRIO TRIP13 TTC29 TTC8 TUBA1A TUSC3 UBE2L3 UBE3D UROC1 USP34 VPS13C VRK1 WDPCP WDR3 XPO6 XRCC4 YY1 ZBTB44 ZDHHC17 ZNF385D
Column: Table_4.xlsx-D98VSE12_lncRNA-Unnamed_10

Genes (116): ACER2 ADAMTS5 ADCK2 ADGRL3 ADK AHI1 ALG14 AMN1 ANK3 ANOS1 ARB2A ATP11B B4GALT4 BBOX1 BNC2 BRIP1 CAP2 CCDC102B CCDC91 CD8A CDH2 CDKL5 CEP112 CHSY3 CLASP2 CLSTN2 COL3A1 CRIM1 DACH2 DMD DOK6 DYNC1I1 EDNRA ERICH1 ERN1 FBXL2 FBXW7 FOXO3 FRRS1 FSTL1 GABRB2 GBE1 GPATCH2 HDAC9 HOMER1 HOXA4 IFNGR1 IFT38 IL1RAPL1 INHBA INSC ITFG1 JAZF1 KALRN KCNIP4 KLHL34 LMBR1 MAPK11 MARCHF4 MED4 MRPS5 MSH2 NCAM1 NKD1 NPAS3 NRG1 OBI1 OLFM3 PACRG PARVB PCDH9 PDE3A PIBF1 PIP5K1B PLEKHA3 PPHLN1 PRDM5 PRPS2 PRRX1 PTPRJ RAB32 RARB RGS6 RIN3 RORA SELENOF SERINC5 SH2D4B SH3D19 SH3GL3 SIM2 SLC25A21 SLC25A26 SLC8A3 SPATS2L SPTB SVEP1 TAFA5 TASP1 TBC1D7 TDRP TENM3 THSD4 TMEM175 TMTC1 TNFRSF19 TRIM36 TRIP13 TTC29 TTC8 TUSC3 USP34 VRK1 XRCC4 YY1 ZIC4
Column: Table_4.xlsx-D98VSE17_lncRNA-Unnamed_10

Genes (41): ADAMTS5 ALG14 ANK3 ANKRD55 APBA2 CHST9 CLASP2 DACH2 DGKH DMD EBF2 FGF18 GAS7 GPR146 HDAC9 HOXA4 HS6ST2 KALRN KLF13 METTL15 MSH2 NCAM1 NEBL NPAS3 NRG1 NT5C2 PIBF1 PRRX1 PSMG4 PTPRZ1 RARB RUNX1 SLC4A10 SPAG16 SPIC STK32C TAFA5 TEX2 TMEM267 TRIM36 XRCC4
Column: Table_4.xlsx-D98VSD1_lncRNA-Unnamed_10

Genes (50): ABTB3 ACTA1 AHSG ALDH1A2 ATAD2 BHLHE40 CCNA2 CCNB2 CCT5 CTNNB1 DPYSL3 FECH FEM1C FMO3 FSTL1 GADL1 GBA2 GPC6 H3C13 IGSF11 ITGA11 ITGA4 KCNG2 KIF5C KPNA1 MDK MYLK2 NOTCH2 PDLIM5 PLCD4 PLK4 PPM1L PRKCQ PTGS2 RLIG1 RPS6KA6 SFRP1 SLC9A2 SRP9 TIPARP TLL1 TMOD1 TSPAN15 TUBB6 UBA2 USP14 VCAN VEGFD ZBTB16 ZBTB25
Column: Table_4.xlsx-E17VSE12_mRNA-Unnamed_10

Genes (800): AACS ABCC4 ABCE1 ABHD18 ABHD5 ABHD6 ABRAXAS1 ACADL ACADS ACAT2 ACO1 ACO2 ACOT11 ACSL1 ACTA1 ACTB ACTN2 ACTR2 ACTR3 ACVR2A ADAM12 ADAMTS17 ADAMTS2 ADAMTS20 ADAMTS5 ADAMTSL5 ADCY8 ADGRD1 ADORA1 ADPRHL1 ADSS1 AHCY AHSG AK1 AK2 AK3 AK6 AKAP5 ALDH1L2 ALPK3 AMD1 AMH AMOTL1 ANAPC5 ANGPT1 ANGPT4 ANGPTL1 ANGPTL4 ANP32E ANTKMT AP5M1 APAF1 APOA1 APP AR ARF5 ARFIP1 ARG2 ARHGAP1 ARHGAP28 ARHGAP31 ARHGAP40 ARID4A ARL2BP ARL3 ASB11 ASIC1 ASPM ASXL3 ATAD5 ATP1B1 ATP5F1D ATP5ME ATP6V0B AUTS2 B3GLCT B3GNT5 B4GALNT4 B4GALT4 BAIAP2 BARD1 BCL10 BEAN1 BICD2 BLOC1S2 BMERB1 BMP2K BMPER BNIP3 BRINP1 BTBD2 C1orf198 C7 C9orf72 CACNG4 CALN1 CAMKV CAND2 CAPN3 CAV1 CAV2 CBLN2 CBX1 CCDC148 CCDC28A CCM2 CCNA2 CCNB2 CCNE2 CCNY CCT4 CCT5 CCT6A CCT7 CD44 CD9 CD99 CDC34 CDC42 CDC7 CDCA7 CDCA7L CDH2 CDK2 CELF2 CELSR3 CEP250 CFAP36 CFL2 CHKA CHN1 CHN2 CHP1 CHRAC1 CHRNA1 CHST1 CHSY1 CIRBP CISH CKAP4 CKB CLCN1 CLDN19 CLEC19A CLIC4 CLPX CLSTN1 CLSTN3 CLUH CNDP2 CNMD CNTNAP1 COCH COMP COPB1 COPB2 COPE COQ10B COQ8A COQ9 CORO1C CORO2B COX6A1 COX7C CPE CPM CRABP2 CREB3L1 CRELD2 CRHBP CRTAP CSRNP3 CSRP2 CTNNB1 CTSB CTTNBP2NL CXCL12 CYCS CYGB CYLD CYP51A1 CYRIA CYRIB CYYR1 DAAM1 DACT1 DACT2 DBN1 DBNDD2 DCBLD1 DCLRE1A DCN DCTN3 DCTN5 DCX DDOST DDX1 DDX49 DDX6 DEPDC1 DEPTOR DHRS7C DKK3 DLAT DNASE1L3 DNMT3B DOLPP1 DPP6 DPYSL2 DPYSL3 DPYSL4 DRD3 DSCC1 DSTN DUSP1 DUSP15 DUSP29 DUSP3 DYNC1H1 E2F7 E2F8 EAF2 EBF2 EDA2R EDC4 EDIL3 EEF1A1 EEF1A2 EFNA2 EFNB1 EGFL6 EIF4EBP1 ENPP3 EPHA5 EPHA7 EPHB1 EPHB2 EPS15L1 ERBB3 ERCC6L ERGIC1 ERMP1 ESR1 ESRRG ESS2 ETNK1 EYA1 FAABTP FABP3 FABP4 FABP5 FAM184B FAM20C FAM53B FANCA FAR2 FARP1 FASN FAT3 FAXC FBLN1 FBLN5 FBP2 FGD3 FGF12 FGF13 FGF4 FGL1 FGL2 FHIP2A FHL2 FHL3 FKBP10 FKBP7 FKBP9 FLII FLVCR1 FMO3 FMOD FN1 FOLH1 FPGT FRS2 FSCN1 FSTL1 FUCA1 GADD45A GALNT18 GAPDH GATAD1 GDI2 GGT7 GHRH GKN2 GLT1D1 GLUL GMPPB GMPR GNAI2 GNB1 GNB4 GNG10 GNG5 GNPNAT1 GOT1 GPC1 GPC4 GPC6 GPM6B GPR137C GRID1 GRK3 GTSE1 GXYLT2 H3C13 HACD1 HADHB HAS2 HAT1 HAUS1 HBE1 HBP1 HERC4 HES5 HMG20B HMGA2 HMGB2 HNMT HNRNPAB HOMER3 HPF1 HPS4 HS2ST1 HS6ST1 HSDL2 HSP90AB1 HSP90B1 HSPB7 HVCN1 IDH1 IGSF11 IL17RD IL33R ILF2 ING3 ING4 INSR INTS10 INTS7 IP6K3 IRAK2 IRF9 ITGA4 ITGA6 ITGB4 JAKMIP1 KALRN KATNBL1 KAZALD1 KCNAB1 KCNQ5 KCNT2 KCTD3 KDELR2 KDM3A KERA KHDRBS3 KIF18B KIF20A KIF26A KIF2A KIF5C KITLG KLF15 KLHDC8B KLHL15 KLHL24 KPNA2 LAMA2 LAMP5 LARP1B LATS1 LBR LCAT LCORL LCP1 LGR5 LHFPL2 LIMK1 LMCD1 LMF2 LMNB1 LMNB2 LMOD1 LNPEP LOXHD1 LOXL2 LRCH1 LRIG1 LRP12 LRP8 LRR1 LRRC17 LRRC40 LRRC73 LRRC75B LRTM1 LTBP1 LUM LUZP1 LYVE1 MAGI1 MANEA MAP3K21 MAP3K8 MARCHF5 MARCKS MARCKSL1 MAT1A MATCAP2 MCM10 MCM3 MCUB MDH2 MDK ME3 MED6 MEF2C MELK METRN METRNL METTL14 MEX3A MGP MIB1 MIB2 MICALL2 MIER1 MKRN2 MMP24 MMS22L MOB1B MOSPD1 MPP1 MRPL2 MRS2 MSANTD1 MSN MSS51 MSTN MTMR14 MXRA5 MYBBP1A MYBPC1 MYL1 MYL2 MYL6 MYLK2 MYMK MYOM2 MYOZ1 NAA50 NAMPT NCEH1 NCK2 NCKAP1 NCS1 NDUFA2 NDUFB10 NDUFS3 NDUFS5 NDUFS6 NDUFV1 NEFL NELL2 NET1 NFATC1 NFE2L1 NGFR NHERF1 NHLRC3 NHSL1 NIBAN1 NID2 NIF3L1 NKAIN4 NOC2L NPM1 NPNT NR1D2 NRAP NT5DC3 NTAN1 NTAQ1 NTN4 NUCKS1 NUCLEOLIN NUF2 NUP43 ODF2 OPCML OSBPL1A OSTF1 P3H1 P4HA1 PACSIN1 PAK2 PAQR9 PARVB PBK PBRM1 PDE9A PDGFD PDIA5 PDK3 PDK4 PDLIM5 PEX10 PEX5 PFKL PGAM1 PGBD5 PGM1 PGM2 PGM5 PGS1 PHF3 PHF6 PHKA1 PHKG1 PHYH PI15 PIF1 PKIG PKM PLA2G6 PLCD4 PLCL2 PLEKHA8 PLEKHM2 PLK1 PLK4 PLPBP PLS3 PLXDC2 PLXNC1 PM20D2 PMEPA1 PNPLA2 POC1B POFUT1 POGLUT2 POLA1 POLR2C POLR3F PPDPF PPM1G PPM1L PPME1 PPP1CC PPP1R15B PPP1R27 PPP1R7 PPP2CB PPWD1 PRDM4 PRDX1 PRPSAP2 PRRX2 PSD2 PTBP1 PTH1R PTPA PTPN9 PTPRJ PTPRM PTPRU PTS PUM3 PXDNL RAB31 RABL6 RAD52 RAD54L RAP1B RASSF3 RBBP8 RBM33 RBP7 RCN1 REL REXO5 RFC3 RFC5 RFLNB RFTN2 RGS5 RHOC RIF1 RIN3 RIOK2 RMND5A RND3 RNF43 RNH1 RPL38 RPL3L RPL4 RPS6KA3 RRM1 RTN4 RTTN RUBCNL RUNDC1 RUNX1T1 SAMTOR SARM1 SAV1 SCD5 SCIN SDCBP SDF2L1 SEC61B SEMA3A SEMA4D SEMA6A SEPTIN11 SEPTIN7 SEPTIN9 SERPINF1 SESN1 SETBP1 SFRP1 SFXN5 SH3BGRL SH3BP5 SH3GL3 SHISA2 SHROOM2 SIRT6 SKA2 SKA3 SKI SLBP SLC16A3 SLC16A6 SLC22A16 SLC25A28 SLC25A4 SLC2A10 SLC35A1 SLC35B4 SLC38A10 SLC39A10 SLC41A2 SLC44A3 SLC6A9 SLCO2A1 SLX4IP SMARCB1 SMOX SMPD1 SMPX SNCA SNRPB SNRPD1 SNTA1 SNX30 SNX5 SOBP SORL1 SOX8 SPATA46 SPI1 SPRED2 SQSTM1 SRRM1 SRSF1 SRSF10 SS18 ST6GALNAC3 ST7 ST8SIA2 STC1 STC2 STK39 STRA6 STX18 SUCO SUSD3 SYNPO2 SYNPR SYNRG SYT16 TARBP1 TBC1D19 TBP TBX20 TCEA2 TCTN3 TES TFPI2 TGFBR2 TGM2 THBS1 THBS2 THBS4 THOP1 THRAP3 TIPE1 TKT TLE3 TM4SF4 TM6SF1 TMC3 TMC7 TMCC1 TMEM131L TMEM170B TMEM192 TMEM245 TMEM26 TMPO TNFRSF19 TNMD TNNC2 TNNI2 TNNT3 TNS1 TOM1 TOPBP1 TOR3A TP53I11 TPM3 TPST1 TRA2A TRA2B TRAM2 TRIM36 TRIM55 TRIM63 TSLIG3B TSPAN12 TSPAN15 TTC39B TTL TTYH2 TTYH3 TUBA1A TXN2 TXNDC5 TXNRD1 U2SURP UAP1L1 UBA2 UBASH3B UBE2D3 UBE2F UCHL1 UCHL5 UCKL1 UFSP2 UGP2 UHRF1 UNC119 UNC13B UPB1 UPK3A UQCRC1 UQCRQ USE1 USP15 USP19 VASH1 VCAN VEGFA VEGFD VGLL3 VIM VIPR2 VPS9D1 VSTM2B VWA2 VWF WDR81 XRCC5 XYLT1 YBX1 YES1 YPEL1 YWHAE YWHAQ ZBTB16 ZBTB34 ZBTB43 ZDHHC20 ZFAND6 ZNF385D ZNF687 ZYX
Column: Table_4.xlsx-D1VSE12_mRNA-Unnamed_10

Genes (64): ABCB7 ABI2 ACAT1 ADA ADSS1 AMOTL1 APOA1 ATP5PB CDC34 CDH2 CDK11B CNOT8 CNTNAP1 COASY COX6A1 DCX DYNC1H1 EFHD2 EPHA5 FGD3 FKBP9 GABRP GAPDH GBA2 GPN3 H3C13 IGSF11 IL17RD ING3 IRF9 JAG2 JPH3 JUN KCTD5 KIF2A KLHDC8B LRIG1 MDH2 MSTN NET1 NFATC2 NNT OPTN PHKG1 PKM PPDPF PUM3 RPL32 SDK1 SDK2 SFRP1 SH3GL1 SLC25A4 SLC35F5 SMIM15 SMYD4 STEAP3 TTYH3 UCKL1 UNC13B UQCRC1 WASHC5 YPEL1 ZC3H14
Column: Table_4.xlsx-D1VSE17_mRNA-Unnamed_10

Genes (193): AACS ACAD11 ACTC1 ACVR2B ADCY3 AHSG ALPK3 AMOTL1 ANGPTL2 ANP32E ANXA7 APOA1 APPL2 AR ARFGAP2 ASB10 ASIC1 ATP8B2 B4GALNT4 C1QC C2CD2L CASQ2 CAV2 CCDC198 CCPG1 CD109 CD9 CD99 CDC42BPB CDO1 CEP131 CEP70 CHCHD2 CHP1 CLEC19A CNOT6 COCH COL12A1 COX6A1 CRTAP CRYL1 CSRP3 CSTF3 CWC15 CXCL12 DACT1 DCN DDHD1 DDX24 DKC1 DNMT3A EDNRA EEIG1 EFCAB5 ENOX2 ERBB3 ETS2 FAAP100 FABP3 FAM171A1 FBLN1 FBP2 FMOD FNDC1 FOXO1 GADD45B GADL1 GALK2 GALNT17 GAPDH GLS GNG5 GPI GPT2 GRHPR GUCY1A1 HADHB HSPB2 IRF9 ITM2C JAG2 JPH1 JPH3 KALRN KCNJ5 KLHDC8B KRAS LCAT LMOD2 LRP11 LYPLA1 MACROH2A2 MAGI3 MAP2K5 MAP3K8 MBNL1 MCPH1 MDFIC ME1 ME3 MICALL2 MIX23 MKX MMP24 MYBPC1 MYCBPAP MYL2 MYO9A MZT1 NDUFS2 NDUFS3 NIBAN1 NPR2 NUCKS1 OSBP2 PABPC1 PARK7 PCSK6 PDE4D PFKFB3 PGAM1 PGM1 PHKG1 PIGF PITPNB PKD2 PKM PLOD2 PODXL POSTN PPARGC1A PPM1J PTGER3 RAB8B RABEPK RARB RBBP7 RBM22 RCN1 RCSD1 RD3L RGL1 RHOQ RPL24 RPL3 RPL3L RPS15 RPS2 RPS27A RPSA RRM2B SAMM50 SDC1 SDHB SHISA2 SLC25A42 SLC25A5 SLC38A2 SMOX SNX7 SORBS2 SRSF7 SS18 STK17A SYNPO2 SYNPR TBX2 TEAD4 TM6SF1 TNFRSF21 TNMD TNNI2 TOM1 TOPBP1 TPM3 TPPP TSTD3P TTC39C TTL UBAC1 UBASH3B UBE2D3 UBR1 UBXN4 USP1 UTP4 WIPI1 XPR1 YKT6 YWHAQ ZBTB7A ZFC3H1 ZNF414
Column: Table_4.xlsx-D14VSD1_mRNA-Unnamed_10

Paper: PMC8141850 (part 1 of 4)
